Paper: PMC12037410
Gene lists read by software from the paper's tables and supplementary files (Rummagene). Names were converted to human gene symbols, whatever the organism studied; row order is not kept.

Column: 41589_2025_1863_MOESM5_ESM.xlsx-Fig_3a-Unnamed_0
Genes (14): BMAL1, BMAL2, CLOCK, CRY1, CRY2, NPAS2, NR1D1, NR1D2, PER1, PER2, PER3, RORA, RORB, RORC

Column: 41589_2025_1863_MOESM8_ESM.xlsx-Fig_5e-Unnamed_5
Genes (325): ACTB, ACTN1, AHCY, AHNAK, AIMP1, AIMP2, ALDOA, ALYREF, ANXA1, APEX1, ASNS, ATAD3A, ATAD3B, ATP5F1A, ATP5F1B, BMAL1, BMAL2, BUB3, CACYBP, CAD, CBX3, CCAR2, CCT2, CCT3, CCT4, CCT5, CCT6A, CCT7, CCT8, CFL1, CIPC, CKAP4, CLIC1, CLOCK, CLTC, CNN3, CRY1, CRY2, CSE1L, CSNK1D, CSNK1E, CSRP1, DCTN2, DDB1, DDOST, DDX1, DDX17, DDX21, DDX5, DHX15, DHX9, DKC1, DMAC2, DNAJA1, DNAJA2, DNAJC8, DYNC1H1, EEF1A2, EEF1D, EEF1G, EEF2, EFTUD2, EIF3A, EIF3B, EIF4A3, EMD, ENO1, EPRS1, ERH, ESD, EWSR1, EZR, FABP5, FASN, FAU, FBL, FEN1, FKBP4, FLNA, FLNC, FOXK1, FSCN1, FUBP1, G3BP1, GAPDH, GAR1, GMPS, GSTP1, H1-0, H1-1, H1-10, H1-2, H4C1, HAT1, HCFC1, HINT1, HMGA1, HMGB1, HMGN2, HNRNPA0, HNRNPA2B1, HNRNPA3, HNRNPAB, HNRNPC, HNRNPD, HNRNPDL, HNRNPF, HNRNPH1, HNRNPH2, HNRNPH3, HNRNPK, HNRNPL, HNRNPM, HNRNPR, HNRNPU, HSP90AA1, HSP90AB1, HSPA5, HSPA8, HSPB1, HSPD1, ILF2, ILF3, ILKAP, IMPDH2, KHDRBS1, KHSRP, KPNB1, LASP1, LDHA, LDHB, LGALS1, LMNA, LMNB1, LRPPRC, MACROH2A1, MAPK1, MATR3, MCM2, MCM3, MCM4, MCM5, MCM6, MCM7, MIF, MSH2, MSH6, MTA2, MTHFD1, MYH9, NEDD8, NONO, NOP58, NPAS2, NPM1, NUCLEOLIN, NUDC, NUMA1, OGT, PA2G4, PABPC1, PABPN1, PAICS, PARP1, PCBP1, PCBP2, PCMT1, PCNA, PER1, PER2, PER3, PFN1, PGD, PGK1, PHB1, PHB2, PHGDH, PKM, PLEC, PPIA, PRDX1, PRDX2, PRDX5, PRDX6, PRKDC, PRPF19, PSME3, PSPC1, PTBP1, PUF60, RACK1, RALY, RAN, RARS1, RBBP4, RBM14, RBM3, RBM39, RCC1, RECQL, RNH1, RPA1, RPA3, RPL10, RPL10A, RPL11, RPL12, RPL13, RPL13A, RPL14, RPL15, RPL17, RPL18, RPL18A, RPL19, RPL21, RPL22, RPL23, RPL23A, RPL24, RPL27, RPL27A, RPL28, RPL29, RPL3, RPL30, RPL31, RPL32, RPL34, RPL35, RPL35A, RPL36, RPL37A, RPL38, RPL4, RPL5, RPL6, RPL7, RPL7A, RPL8, RPL9, RPLP2, RPS10, RPS11, RPS12, RPS13, RPS14, RPS15, RPS15A, RPS16, RPS17, RPS18, RPS19, RPS2, RPS20, RPS21, RPS23, RPS24, RPS25, RPS27, RPS3, RPS3A, RPS4X, RPS5, RPS6, RPS7, RPS8, RPS9, RPSA, RSL1D1, RTCB, RUVBL1, RUVBL2, SEPTIN2, SERBP1, SF3B3, SFPQ, SLIRP, SLTM, SMARCC1, SND1, SNRNP200, SNRPD1, SNRPD2, SNRPD3, SNRPE, SNU13, SNW1, SRSF1, SRSF10, SRSF3, SRSF7, STIP1, SUB1, SUPT16H, SYNCRIP, TAF15, TAGLN2, TARDBP, TCP1, TGM2, THRAP3, TKT, TLN1, TMPO, TOMM34, TOP1, TOP2A, TPI1, TPR, TRIM28, TUBA1A, TUBA1C, TUBB, TXN, U2AF1, U2AF2, UBA1, VARS1, VCP, XPO1, XRCC5, XRCC6, YWHAE, YWHAZ

Column: 41589_2025_1863_MOESM8_ESM.xlsx-Fig_5f-ChIP-qPCR_Fold_change_anti-BMAL1_IgG; 41589_2025_1863_MOESM14_ESM.xlsx-Extended_Fig_7-ChIP-qPCR_Fold_change_anti-BMAL1_IgG
Genes (5): CRY1, CRY2, PER1, PER2, PER3
